Paper: PMC9569368 (part 3 of 3)
Source: Rummagene, which extracts columns of genes from supplementary tables. Genes are given as human symbols even where the study used another organism, and not in the table's order.

Column: 41419_2022_5314_MOESM6_ESM.xlsx-GSEA_ADRN-TFs_ADRN_SIGNATUR-Unnamed_1
Caption: of H3K27ac and these SEs are frequently dysregulated in cancer [45]. Our study identified 3**6**  Table S6
Genes (19): ISL1, TBX2, PHOX2B, KLF13, ASCL1, PHOX2A, SOX11, TFAP2B, HAND1, ZNF536, SATB1, PBX3, GATA2, DACH1, HEY1, EYA1, SIX3, KLF7, GATA3
